Paper: PMC6520188
Gene lists read by software from the paper's tables and supplementary files (Rummagene). Names were converted to human gene symbols, whatever the organism studied; row order is not kept.

Column: v1.xml-Table_2-Gene
Genes (5): NUDT12, SERPINA10, FOXB2, DGAT2, GARIN6

Column: v1.xml-Table_3-Gene
Genes (6): GARIN6, DSC1, SRR, CREB3L1, PHC3, ABCF3
